Paper: PMC4660678
Source: Rummagene, which extracts columns of genes from supplementary tables. Genes are given as human symbols even where the study used another organism, and not in the table's order.

Column: 40463_2015_Article_104.nxml--NCBI_gene_ID
Caption: Figures **2**  Altered abundances of proteins found in the cholesteatoma matrix proteome relative to healthy ossicles. Positive values indicate increased protein abundance in cholesteatoma. Study ID numbers correlate to Fig. 4IDH2CKBTXNDC5CKAP4PDIA6RRBP1FKBP10ATP5A1SOD2RPL14HSPA9GNB2L1MDH2SERPINH1DDOSTTUFMATP5BSLC25A5ELANECTSGSND1ACADVLCOPG1PHB2LMNB1VARSGOT2HSD17B10AOC3KRT8COL8ACOCHKRT7TNXBAPCS
Genes (34): PDIA6, FKBP10, SLC25A5, ATP5F1B, HSPA9, KRT7, SOD2, MDH2, TNXB, SND1, ACADVL, APCS, HSD17B10, CKAP4, IDH2, AOC3, COPG1, ELANE, COCH, TXNDC5, TUFM, VARS1, KRT8, DDOST, SERPINH1, GOT2, PHB2, CKB, RPL14, ATP5F1A, CTSG, LMNB1, RRBP1, RACK1
